Paper: PMC13588226
Source: Rummagene, which extracts columns of genes from supplementary tables. Genes are given as human symbols even where the study used another organism, and not in the table's order.

Column: v1.xml-Table_3-Unnamed_0
Genes (33): VCL MYH6 TTN MYPN ST6GALNAC4 LDB3 MYL2 NEXN MYL3 LMNA SVIL CAV3 TNNT2 FHL2 TPM1 CSRP3 TRIM55 TNNC1 FLNC OBSCN PLN TRIM63 MYH7 TCAP TNNI3 FHOD3 CRYAB JPH2 FHL1 MYLK2 CASQ2 MYOM1 MYOZ2
